Paper: PMC9942445
Gene lists read by software from the paper's tables and supplementary files (Rummagene). Names were converted to human gene symbols, whatever the organism studied; row order is not kept.

Column: sfac145_supplemental_file.docx-0-Biomarker
Caption: A higher UACR was associated with a lower eGFR in the T1D group (**Supplementary data**)  Click here for additional data file
Genes (76): ADA ARTN AXIN1 CCL11 CCL13 CCL19 CCL2 CCL20 CCL23 CCL25 CCL28 CCL3 CCL4 CCL7 CCL8 CD244 CD274 CD40 CD5 CD6 CD8A CDCP1 CSF1 CST5 CX3CL1 CXCL1 CXCL10 CXCL11 CXCL5 CXCL6 CXCL8 CXCL9 DNER FGF19 GDNF HGF IFNG IL10 IL10RA IL10RB IL12B IL13 IL17A IL17C IL18 IL2 IL20RA IL2RB IL33 IL4 IL5 IL6 IL7 KITLG LIF LIFR LTA MMP10 NGF NRTN NTF3 OSM S100A12 SIRT2 SLAMF1 STAMBP SULT1A1 TNF TNFRSF11B TNFRSF9 TNFSF10 TNFSF11 TNFSF12 TNFSF14 TSLP VEGFA
